Paper: PMC2773765
Gene lists read by software from the paper's tables and supplementary files (Rummagene). Names were converted to human gene symbols, whatever the organism studied; row order is not kept.

Column: 1471-2172-10-56.nxml--Specificity
Caption: synthesis was performed using Superscript III with an Oligo(dT)20 primer (Invitrogen) at 50°C for **1**  Real-time PCR primer mixesLILRB2LILRB4YWHAZHPRTGAPDH
Genes (5): HPRT1, LILRB2, LILRB4, YWHAZ, GAPDH
